Paper: PMC3492429
Gene lists read by software from the paper's tables and supplementary files (Rummagene). Names were converted to human gene symbols, whatever the organism studied; row order is not kept.

Column: pone.0048732.s007.xls-Table_S6-Unnamed_2
Caption: CNVRs in the cattle genome also exist in CNVRs in the human genome (see **Table S6**)  Gene content in the CNVRs and comparison with genes involved in Human Database of Genomic Variants. (XLS)  Click here for additional data file
Genes (82): AATF ACTR10 ARID4A ATP10D C8G CACNA2D1 CCAR1 CCDC183 CHRM3 CLDN7 CLIC3 COCH COMMD8 CORIN CTDNEP1 CYLC2 DDX21 DDX50 DNA2 DPP10 DPYS DVL2 EDF1 FBXW5 G2E3 GABARAP GPR155 HCN1 HK1 HKDC1 HNRNPH3 HPSE2 HSPBAP1 INPP5A KIAA0586 KIFBP LCN1 LCN10 LCN12 LCN15 LCN6 LHX1 LRP12 LRRTM4 MAGEB10 MAMDC4 MDGA2 MRPL44 MRPS2 MTHFD2L NOTCH2 PARP14 PDE4B PHACTR1 PHF23 PHPT1 PPP1R1C PREPL PSMA3 PTGDS RUFY2 RXRA SBF2 SCFD1 SCRN3 SERPINE2 SLC25A16 SLC2A4 SLC3A1 SLIT2 STOX1 STRN3 SUPV3L1 THSD7B TIMM9 TMEM141 TOMM20L TRAF2 UFL1 VPS26A WDFY1 YBX2

Column: pone.0048732.s003.xls-Table_S2-Unnamed_5
Caption: contain abundant annotated genes. A total of 138 genes are harbored within 51 CNVRs (**Table S2**)  Annotation of genes in CNVRs detected in this study. (XLS)  Click here for additional data file
Genes (99): AATF ACTR10 ADCK5 AGPAT2 ARID4A ATP10D BOP1 C8G CACNA2D1 CCAR1 CCDC183 CHRM3 CLDN7 CLIC3 COCH COMMD8 CORIN CPSF1 CTDNEP1 CYLC2 DDX21 DDX50 DGAT1 DNA2 DPP10 DPYS DVL2 EDF1 EGFL7 FBXL6 FBXW5 FOXH1 G2E3 GABARAP GPR155 HCN1 HK1 HKDC1 HNRNPH3 HPSE2 HSF1 HSPBAP1 INPP5A KIAA0586 KIFBP LCN1 LCN10 LCN12 LCN15 LCN6 LHX1 LRP12 LRRTM4 MAGEB10 MAMDC4 MDGA2 MRPL44 MRPS2 MTHFD2L NOTCH1 NOTCH2 PARP14 PDE4B PHACTR1 PHF23 PHPT1 PPP1R1C PREPL PSMA3 PTGDS RPL9 RUFY2 RXRA SBF2 SCFD1 SCRN3 SCX SEC16A SERPINE2 SLC25A16 SLC2A4 SLC3A1 SLC52A1 SLIT2 STOX1 STRN3 SUPV3L1 THSD7B TIMM9 TMEM141 TOMM20L TONSL TRAF2 UFL1 VPS26A VPS28 WDFY1 YBX2 ZFTRAF1
